Source: Rummagene, which extracts columns of genes from supplementary tables. Genes are given as human symbols even where the study used another organism, and not in the table's order.

Genes (5): C2 C3 C4A C5 C6
Column: main.nxml--Rabbit_no
Caption: Histological analysis – Chitosan groupC1C2C3C4C5C6

Paper: PMC4610956
